Paper: PMC12105319
Source: Rummagene, which extracts columns of genes from supplementary tables. Genes are given as human symbols even where the study used another organism, and not in the table's order.

Column: 40170_2025_395_MOESM1_ESM.xlsx-C-Unnamed_0
Genes (58): ACO2, AHSA1, ARFGAP2, BTF3, CAPG, CCNB1, CES1, CKAP4, CLNS1A, DCK, DCXR, EDF1, EIF2A, EIF3A, EIF4B, FKBP2, GSPT1, HMGB3, HNRNPH1, IDH2, IPO4, ITGB2, LGALS1, LYRM4, NACA, NDUFA3, PDIA3, PES1, PFKL, POLR1B, PRKCB, PSMB8, PSMB9, PSMD14, PSME1, PSME2, PUF60, QRICH1, RPL14, RPL23A, RPL27, RPL6, RPL7, RPL7A, RPS15, SERPINB1, SERPINB8, SH3BP1, SNRPC, SNRPF, SNX2, SNX3, SQOR, TBCA, TOMM5, TOP2A, VASP, XAGE1A

Column: 40170_2025_395_MOESM2_ESM.xlsx-Fig_4D-Unnamed_0; 40170_2025_395_MOESM2_ESM.xlsx-Fig_4E-Unnamed_0
Genes (11): G6PD, GAPDH, GLS, GLUD1, GOT2, GPI, HK2, LDHA, LDHB, PKM, SLC1A5
